Gene lists read by software from the paper's tables and supplementary files (Rummagene). Names were converted to human gene symbols, whatever the organism studied; row order is not kept.

Genes (22): EIF2B3 EEF1D EIF2AK4 ANKHD1-EIF4EBP3 EIF1AY EIF2B1 EIF2A EEF2KMT EEF2 EEF1B2 EEF1A1 EIF1AD EIF1AX EEF1G EIF2B2 EEF2K EIF2AK1 EIF2AK2 EEFSEC EEF1E1 EEF1A2 EIF2AK3
Column: 41467_2024_51901_MOESM1_ESM.pdf-0-Unnamed_0

Genes (24): EIF3D EIF2S1 EIF4A1 EIF3K EIF3A EIF4B EIF3CL EIF3C EIF2D EIF3I EIF3B EIF3M EIF2S2 EIF3F EIF3L EIF4A2 EIF3G EIF4A3 EIF3H EIF2B5 EIF2B4 EIF3J EIF3E EIF2S3
Column: 41467_2024_51901_MOESM1_ESM.pdf-0-Unnamed_1

Genes (22): EIF4EBP1 EIF4H EIF5AL1 EIF4E3 EIF4G3 EIF4G2 ETFA EIF4G1 EIF4E1B EIF6 ETFB ETF1 EIF5A2 ETFDH EIF4ENIF1 EIF4E EIF4E2 EIF5A EIF5B EIF5 EIF4EBP3 EIF4EBP2
Column: 41467_2024_51901_MOESM1_ESM.pdf-0-Unnamed_2

Genes (70): EIF3I EIF3L EIF3K EIF1AY EIF1AX EIF4A3 EIF2D EIF3E ETFDH EEF1B2 EIF3H EIF4A1 EIF1AD EIF4H EIF2S1 ETFB EEF2KMT EIF2B4 EIF4EBP3 EIF3G EIF5B EIF3CL EIF4B EIF1B EIF4G3 EIF3F EIF4E2 EIF3A EIF1 EIF2S3 EIF4G1 EIF2S2 EIF2AK4 EIF4EBP2 EEF2 EIF3B EIF2B1 EIF2B5 EIF3C EIF5 EIF4E1B EIF5A2 EIF4ENIF1 EIF4E ANKHD1-EIF4EBP3 EIF5AL1 EIF5A EIF2AK3 EEF1D EIF3J EIF2A EIF2B2 EIF3D EIF4EBP1 ETF1 ETFA EIF6 EIF2AK1 EIF4A2 EEF1G EEF1A1 EEF2K EEF1E1 EEF1A2 EIF2AK2 EIF4E3 EEFSEC EIF2B3 EIF4G2 EIF3M
Column: 41467_2024_51901_MOESM4_ESM.xlsx-Sheet1-Supplementary_Dataset_1_Results_of_the_OP-Puro_based_screen_in_OIS_BJ-Ras-ER

Paper: PMC11358140
